Paper: PMC12564757
Source: Rummagene, which extracts columns of genes from supplementary tables. Genes are given as human symbols even where the study used another organism, and not in the table's order.

Column: ijms-26-09866.nxml-Table_2-Target
Genes (5): TNF GAPDH SRC AKT1 EGFR
